Paper: PMC4440646
Source: Rummagene, which extracts columns of genes from supplementary tables. Genes are given as human symbols even where the study used another organism, and not in the table's order.

Column: pone.0127907.s005.xlsx-Assay_Sensitivity-Unnamed_0
Caption: production between infected untreated and treated animals (ANOVA) (Fig 5d, S3 and S4 Figs, **S1 File**)  Source data for multiple enzyme-linked immunosorbent assay for all cytokines measured.(XLSX)  Click here for additional data file
Genes (14): CALCA, CCL2, CCL5, CSF2, CSF3, IL10, IL13, IL17A, IL2, IL3, IL4, IL5, IL6, IL9
